Paper: PMC9969979
Source: Rummagene, which extracts columns of genes from supplementary tables. Genes are given as human symbols even where the study used another organism, and not in the table's order.

Column: v1.xml-Table_1-Transduced_TK6_cells
Genes (14): CYP1A1, CYP1A2, CYP1B1, CYP2A6, CYP2B6, CYP2C18, CYP2C19, CYP2C8, CYP2C9, CYP2D6, CYP2E1, CYP3A4, CYP3A5, CYP3A7
